Source: Rummagene, which extracts columns of genes from supplementary tables. Genes are given as human symbols even where the study used another organism, and not in the table's order.

Genes (97): NUB1, RSAD2, UBE2L6, GMPR, ISG15, HELZ2, IL4R, IFI44L, IFITM3, C1S, NMI, CSF1, TRIM14, CASP8, GBP2, PARP9, BST2, ISG20, SP110, IRF2, SELL, IRF1, BATF2, IRF9, CD47, IFITM1, OAS1, TAP1, MOV10, TMEM140, MX1, PROCR, IL15, LAP3, HLA-C, IFI30, ADAR, IFIT2, PLSCR1, ELF1, TRIM21, IFITM2, PSME1, HERC6, TRIM26, OGFR, LAMP3, GBP4, EPSTI1, IFI27, TENT5A, IFIT3, WARS1, PARP14, LGALS3BP, PNPT1, CMTR1, DDX60, IRF7, SLC25A28, OASL, SAMD9L, NCOA7, DHX58, PSMB9, PSME2, CXCL10, EIF2AK2, PSMB8, IFIH1, TDRD7, CXCL11, CNP, IL7, TRIM25, LPAR6, CCRL2, IFI35, IFI44, USP18, STAT2, PARP12, CMPK2, MVB12A, TXNIP, LY6E, B2M, PSMA3, TRAFD1, RIPK2, TRIM5, SAMD9, UBA7, RNF31, CD74, CASP1, RTP4
Column: ADVS-12-e14477-s001.xlsx-5_Genes_in_heatmaps-Unnamed_10

Paper: PMC12463013
